Gene lists read by software from the paper's tables and supplementary files (Rummagene). Names were converted to human gene symbols, whatever the organism studied; row order is not kept.

Genes (1663): AASS, ABCA2, ABCB1, ABCC1, ABHD1, ABHD12, ABHD14A-ACY1, ABHD15, ABHD17B, ABHD6, ABI3, ABL1, ABT1, ACBD5, ACHE, ACOT2, ACOT4, ACOT7, ACOT9, ACSBG1, ACSL1, ACTA2, ACTN3, ACTN4, ADAM20, ADAM28, ADAM8, ADAM9, ADAMTS17, ADAMTS4, ADAP1, ADARB1, ADCY9, ADGRB1, ADGRE5, ADGRG1, ADGRV1, ADNP2, ADRB1, ADRB2, AFF4, AGAP2, AGAP3, AGO4, AGPAT2, AGRN, AGTPBP1, AGTRAP, AIFM2, AJM1, AK1, AKAP13, AKAP5, AKIRIN2, AKNA, ALG13, ALYREF, AMD1, ANKHD1, ANKRD35, ANKRD36B, ANKRD37, ANKRD39, ANKRD6, ANKRD9, ANTKMT, ANXA2, AOAH, AP1S3, AP4B1, AP5B1, APMAP, APOA1, ARAP2, AREG, ARF6, ARFIP1, ARHGAP18, ARHGAP19, ARHGAP33, ARHGAP35, ARHGAP9, ARHGDIA, ARHGEF12, ARHGEF9, ARID5A, ARIH2, ARL4D, ARL5B, ARL6IP1, ARMC5, ARMCX3, ARPC5L, ARPP19, ARRB1, ARSG, ARVCF, ASAH2B, ASB1, ASB2, ASB6, ASMTL, ASPH, ASTL, ATAD2, ATG16L1, ATG2A, ATMIN, ATP10D, ATP11C, ATP13A4, ATP1A3, ATP1B3, ATP2A2, ATP8A1, ATP9A, ATXN1, ATXN1L, AVPI1, AXIN1, B3GNT2, B3GNT7, B4GALT1, BAIAP2L2, BAK1, BAZ2B, BCAS2, BCAS4, BCL10, BCL2A1, BCL2L11, BCLAF1, BEST1, BEX4, BHLHE40, BICDL1, BICRA, BICRAL, BIVM, BLOC1S1, BLOC1S6, BLTP3B, BLVRB, BMERB1, BMF, BMPR2, BNC2, BNIP1, BOK, BOLA2-SMG1P6, BORCS5, BPGM, BRD1, BRD10, BRD2, BRDT, BRMS1L, BRPF3, BRWD1, BTBD19, BTBD9, BTG1, BTG2, BTG3, BUD31, BZW1, C12orf75, C14orf39, C16orf46, C17orf107, C17orf58, C19orf47, C1QTNF12, C1S, C1orf21, C3orf52, C8orf82, CA10, CABP4, CACNB1, CADM1, CALML4, CALR, CAPN12, CAPN15, CAPN3, CARD11, CARNMT1, CASP3, CASP9, CASZ1, CATSPER2, CATSPER3, CBLB, CBX4, CCDC102A, CCDC141, CCDC15, CCDC157, CCDC180, CCDC186, CCDC38, CCDC59, CCDC69, CCDC71L, CCDC74A, CCDC85C, CCDC88B, CCDC93, CCL3, CCL3L1, CCL4, CCL4L2, CCL5, CCNB3, CCND1, CCNH, CCNK, CCNL1, CCNT1, CCNY, CCR9, CCRL2, CCZ1B, CD151, CD160, CD244, CD63, CD72, CD74, CD84, CD8A, CD8B, CD96, CDADC1, CDC42EP4, CDHR1, CDK17, CDK9, CDKN1A, CDKN2A, CEBPA, CEBPB, CEBPZ, CELSR3, CEMIP2, CENPC, CENPN, CENPO, CENPW, CEP128, CEP152, CEP78, CERS4, CERT1, CFL2, CGRRF1, CHD1, CHD9, CHERP, CHI3L2, CHIC2, CHKA, CHLSN, CHMP1B, CHN2, CHPF, CHPT1, CHRAC1, CHRNE, CHST10, CHST11, CHST12, CHST7, CHSY1, CIITA, CIMAP1B, CKS2, CLCF1, CLCN1, CLDND2, CLEC1B, CLK1, CLMB, CLSTN3, CMC1, CMC2, CMIP, CMTM3, CNBD2, CNIH2, CNIH3, CNNM2, CNNM4, CNOT1, CNOT6L, CNPPD1, CNR2, CNTLN, COA1, COG3, COLGALT2, COMMD2, COMMD5, COMMD7, COQ10B, COQ2, COQ7, COX19, CPD, CPEB2, CRACR2A, CRACR2B, CRCP, CREM, CRIM1, CRIP3, CRLF1, CRNKL1, CRTAM, CRY2, CSF1, CSGALNACT2, CSNK1D, CSNK2A2, CSRNP1, CST7, CSTF2T, CTDP1, CTH, CTNNAL1, CTNS, CTPS1, CTR9, CTSK, CTSW, CTTN, CTXN2, CUL9, CXCR4, CXXC5, CYBA, CYCS, CYP4F22, CYP4V2, CYP51A1, CYRIA, CYRIB, CYTH3, DAB2IP, DAPK2, DBF4, DBN1, DCAF16, DCAF5, DCP1A, DDHD1, DDIT3, DDIT4, DDX11, DDX24, DDX27, DDX3Y, DDX47, DDX5, DDX6, DENND1B, DENND1C, DERL1, DESI2, DGCR8, DGKD, DGKH, DGKQ, DHCR7, DHRS1, DHRS4L2, DKK3, DLG3, DLG5, DLX6, DMGDH, DMKN, DMWD, DNAI3, DNAJB1, DNAJB11, DNAJB6, DNAJC1, DNAJC2, DNAJC27, DNAL1, DNASE1L1, DNTTIP2, DOCK3, DONSON, DPF3, DPP8, DPP9, DPY19L2, DRAM1, DSCC1, DTHD1, DUSP1, DUSP12, DUSP2, DUSP4, DUSP5, DUSP8, DYNC1H1, DYNLL2, DYNLT1, DYNLT2, DYRK1A, DYSF, E2F3, EBF4, ECD, EDRF1, EFCAB12, EGR2, EHD4, EID3, EIF1, EIF1AD, EIF2AK3, EIF3C, EIF4A1, EIF4A3, EIF4G3, EIF5A2, EIF6, ELL, ELL2, ELOA, ELOVL6, EMC7, EMD, EML4, EMSY, ENC1, ENG, ENPP5, EOGT, EOMES, EPAS1, EPB41L4A, EPB41L5, EPB42, EPN2, EPS15, EPS8, ERCC3, ERGIC1, ERICH6, ERRFI1, ETF1, ETV3, ETV7, EXOC6B, EXOC8, EZR, F2R, F8, FAAP100, FABP5, FADS3, FAM110B, FAM120AOS, FAM161B, FAM167B, FAM177A1, FAM209A, FAM3C, FAM53B, FAM53C, FANCB, FANCL, FAR1, FASLG, FASN, FBXL17, FBXL19, FBXL6, FBXO2, FBXO28, FBXO44, FCGR2B, FCGR3A, FCGR3B, FCHSD1, FCRL3, FCRL6, FCRLB, FEM1A, FEM1B, FER, FEZ1, FGD4, FGF11, FGFRL1, FGR, FHIP2A, FIGNL1, FMNL1, FNBP1, FOSL1, FOSL2, FOXP4, FPGS, FRMPD3, FUBP1, FUS, FYN, FZD3, FZD5, FZR1, G3BP2, G6PD, GABARAPL1, GADD45A, GADD45B, GAK, GAL3ST2, GALNT10, GALNT11, GALNT3, GALNT8, GAREM2, GCC1, GCNT1, GCSAM, GDF15, GET4, GFOD1, GFPT1, GGA2, GHDC, GINS4, GKAP1, GLIPR1, GLIS3, GLTPD2, GMFB, GNAO1, GNAZ, GNG2, GNGT2, GOLGA2, GOLIM4, GOLM1, GOLT1B, GPC1, GPD1, GPD2, GPI, GPR107, GPR108, GPR137B, GPR153, GPR174, GPR35, GPS2, GRAMD1B, GRHL1, GRIK4, GSC, GSE1, GSR, GSTA4, GSTM4, GSTP1, GTF2IRD2, GTF3C1, GTF3C4, GTPBP1, GUK1, GXYLT1, GYG1, GZF1, GZMA, GZMH, GZMK, GZMM, H1-2, H1-4, H2AC11, H2AC12, H2AC13, H2AC14, H2AC15, H2AC16, H2AC17, H2AC18, H2AC19, H2AC20, H2AC21, H2AC4, H2AC6, H2AC8, H2AX, H2BC11, H2BC14, H2BC15, H2BC17, H2BC18, H2BC21, H2BC3, H2BC5, H3-3B, H3C1, H3C10, H3C12, H3C2, H4C11, H4C12, H4C13, H4C5, HAGHL, HAUS2, HAUS3, HBA1, HBA2, HBB, HBD, HBM, HCRT, HCST, HDAC9, HDGFL3, HEATR4, HEG1, HELZ2, HENMT1, HERPUD1, HERPUD2, HES4, HEXIM1, HIC1, HINT3, HIP1, HIRA, HIVEP3, HLA-A, HLA-B, HLA-DMA, HLA-DMB, HLA-DPA1, HLA-DPB1, HLA-DQA1, HLA-DQB1, HLA-DRA, HLA-DRB1, HLA-DRB5, HMCN1, HMGCR, HMGCS1, HMOX1, HMSD, HNRNPA0, HOOK2, HOOK3, HOPX, HOXC4, HOXC5, HPS3, HPS6, HSD17B13, HSH2D, HSP90AA1, HSPA13, HSPA5, HSPA9, HSPE1, HTRA1, HUS1, HYOU1, HYPK, IBA57, ICA1L, ICAM1, ID1, ID2, IDI1, IDS, IER2, IER5L, IFIT3, IFITM2, IFITM3, IFNG, IFNGR1, IFRD1, IFT25, IGHMBP2, IKZF2, IKZF3, IKZF5, IL12A, IL17D, IL18BP, IL21, IL21R, IL2RB, IL32, INAFM2, ING3, INSIG1, INTS15, IPO13, IPPK, IQGAP1, IRAK1, IRF1, IRF2BP2, IRF4, IRF8, ISCA1, ISG20L2, ITCH, ITGAD, ITGAL, ITGAM, ITGAX, ITGB2, ITPK1, ITPR3, ITPRID2, ITPRIP, JAKMIP1, JAKMIP2, JAZF1, JCAD, JMJD6, JMY, JOSD1, JUN, JUNB, JUND, KANSL2, KANSL3, KAT6B, KBTBD2, KCNK12, KCNK5, KCNQ3, KCNQ5, KCNT1, KCP, KDELR2, KDM2A, KDM5D, KDM6B, KHDC1, KIAA0232, KIAA1671, KIF13B, KIF1B, KIF21A, KIFC1, KIFC3, KIR2DL4, KIR3DL2, KLC1, KLF10, KLF16, KLHL11, KLHL12, KLHL15, KLHL17, KLHL18, KLHL21, KLHL4, KLRC2, KLRC3, KLRC4, KLRC4-KLRK1, KLRD1, KLRK1, KPNA2, KRT81, KRT86, KRTAP16-1, LAG3, LAMP1, LANCL2, LANCL3, LAPTM4A, LATS1, LCOR, LDHA, LDHAL6A, LEMD3, LENG1, LETM1, LETM2, LGR6, LILRB1, LIMD1, LIMK1, LIN52, LINGO3, LITAF, LMBR1, LMNB1, LOC102724594, LPCAT1, LRFN1, LRP2BP, LRRC1, LRRC27, LRRC28, LRRC37A, LRRC59, LSM14B, LSP1, LSS, LYAR, LYN, LYSMD3, LYST, MAF, MAF1, MAFF, MAFK, MAGOH, MAMDC4, MAN2B2, MANEAL, MAP1LC3A, MAP1LC3B, MAP2K3, MAP3K15, MAP3K20, MAP3K6, MAP3K8, MAP4, MAP4K1, MAP4K5, MAP7D2, MAPK1, MAPK12, MAPK1IP1L, MAPK9, MAPKAPK2, MAPRE1, MAPRE2, MAST2, MATK, MATN4, MATR3, MBD5, MBNL3, MBP, MCM6, MCOLN2, MCTP2, MDGA1, MED12L, MED14, MED21, MED26, MEF2D, METRNL, MEX3C, MFSD11, MFSD6, MGLL, MICAL1, MICAL3, MIDN, MIOS, MLF1, MLLT6, MMD, MMP11, MMP23B, MMP25, MMP9, MOAP1, MOB4, MON2, MREG, MROH8, MRPL10, MS4A1, MSC, MSL2, MT2A, MTFP1, MTHFD1, MTHFD1L, MTHFD2, MTMR10, MTMR12, MTMR2, MTRF1L, MTURN, MUC12, MVB12B, MVD, MXD3, MXRA7, MYADM, MYEF2, MYO19, MYO3B, MYO5A, MYO6, MYRF, MYSM1, N4BP1, N4BP2L1, NAA30, NAA50, NAALADL2, NAB1, NACC2, NADSYN1, NAIF1, NAMPT, NANP, NAP1L5, NAPG, NCALD, NCAM1, NCAPH, NCOA1, NCOA2, NCOR2, NCR1, NDEL1, NDUFAF5, NEDD9, NEK1, NEK6, NELFCD, NEUROG3, NFATC2, NFIL3, NFKBIA, NFKBIB, NFKBIE, NFXL1, NHSL3, NIN, NKG7, NLK, NMB, NMRAL1, NMUR1, NOCT, NOL10, NOM1, NOMO1, NOP58, NOP9, NPIPA1, NPLOC4, NR1H2, NR3C1, NR4A1, NR4A2, NR4A3, NRAS, NRDE2, NRG2, NTRK1, NUAK1, NUDT11, NUDT15, NUDT19, NUDT8, NUGGC, NUP210L, NUP98, NUS1, NXF1, NXT1, OASL, OAT, ODC1, OFD1, OGFRL1, OPA1, OR52N2, OSBP2, OSBPL5, OSER1, OSM, OTUB2, OTULIN, OVCA2, OXCT1, OXSR1, P2RX7, P2RY10, P2RY11, PABPC1L, PAFAH1B1, PALB2, PALM2AKAP2, PAM, PANX1, PAOX, PAQR6, PARP3, PARVB, PARVG, PCDH1, PCIF1, PCSK6, PCTP, PDCD4, PDE4A, PDE4B, PDE4D, PDGFA, PDGFD, PDIA3, PDLIM1, PDP1, PDZD8, PEA15, PECAM1, PEG10, PER1, PER2, PEX39, PFKFB3, PGPEP1, PGRMC2, PHF1, PHF20, PHF8, PHLDB1, PI4K2A, PIERCE2, PIF1, PIK3AP1, PIK3CG, PIK3R1, PIK3R3, PIKFYVE, PILRB, PIM3, PINLYP, PIP4K2A, PIP5KL1, PITPNC1, PJA1, PJA2, PLAAT3, PLAAT5, PLCB2, PLCG2, PLCH2, PLCXD2, PLEKHA2, PLEKHD1, PLEKHF1, PLEKHF2, PLEKHG1, PLEKHG2, PLEKHO1, PLEKHO2, PLIN2, PLK2, PLTP, PLXNB1, PLXNC1, PLXND1, PMAIP1, PMF1-BGLAP, PNN, PNPLA8, POFUT2, POLG, POLR3A, POMP, POMZP3, PON2, POP4, PPARA, PPDPF, PPIP5K1, PPM1A, PPM1D, PPP1CB, PPP1R13B, PPP1R14B, PPP1R15B, PPP1R16B, PPP1R3B, PPP2CA, PPP2R2B, PPP2R5C, PPP2R5E, PPP3CA, PPP4R3A, PPP6R2, PRC1, PRDM1, PRDM10, PRDM11, PRDM16, PRDM4, PRELID2, PRELID3B, PREP, PRKACB, PRKAR2A, PRKCE, PRKCH, PRMT9, PRR36, PRR5L, PRR7, PRSS36, PRXL2C, PSEN2, PSMD14, PSME4, PSPC1, PSTK, PTCH2, PTGDR, PTGER4, PTMS, PTP4A1, PTPN12, PTPN22, PTPN7, PTPN9, PTPRE, PTPRJ, PTS, PTTG1, PVRIG, PWP2, PWWP2B, PXT1, PYHIN1, PYROXD1, QTMAN, RAB11FIP4, RAB27A, RAB2A, RAB35, RAB37, RAB40B, RAB5A, RAB5IF, RAB8B, RABGAP1L, RABGEF1, RABGGTA, RAC1, RAI1, RALGAPA1, RALGDS, RAP2A, RAP2C, RAPGEF1, RAPGEF2, RAPGEFL1, RASGEF1A, RASGEF1B, RASSF1, RB1, RBAK-RBAKDN, RBKS, RBM15, RBM19, RBM3, RBM34, RBM38, RBM39, RBM7, RBM8A, RC3H1, RC3H2, RCAN2, RCE1, RCHY1, REL, RELB, RELL1, REV1, REXO1, RFC3, RFFL, RFTN1, RGPD8, RGS1, RGS16, RGS2, RGS9, RHCE, RHD, RHEBL1, RHOB, RHOC, RHOQ, RIC8A, RIN3, RING1, RIOK3, RIPK2, RLF, RLIM, RNF11, RNF125, RNF138, RNF139, RNF166, RNF168, RNF19A, RNF19B, RNMT, RORB, RP2, RPL39L, RPUSD2, RRAS, RRAS2, RRN3, RSRP1, RTL6, RTN4RL2, RTP5, RUBCN, RUNX1, RUNX3, RXRA, S1PR2, S1PR5, SACK1D, SAMSN1, SAP30BP, SAP30L, SAR1A, SAT1, SBDS, SCAMP4, SCAND1, SCARF2, SCLT1, SDE2, SEC24B, SEC24D, SEL1L3, SELENOK, SELENOS, SEMA4A, SEMA7A, SENP5, SENP6, SEPTIN8, SERF1A, SERP2, SERPINA1, SERPINB8, SERTAD1, SERTAD2, SERTAD3, SESN2, SESTD1, SETBP1, SF3B1, SF3B4, SFMBT2, SFPQ, SFT2D2, SFTA2, SGCE, SGSM1, SH2D1A, SH2D2A, SH3BP2, SH3KBP1, SH3TC1, SHMT1, SHROOM3, SIAH2, SIDT1, SIK1, SIK3, SIPA1, SIPA1L1, SIRPB1, SIRT2, SIRT7, SIX5, SKA1, SKAP2, SKIC2, SKIL, SKOR1, SLA, SLA2, SLAMF6, SLAMF7, SLBP, SLC11A1, SLC12A4, SLC16A6, SLC1A4, SLC22A1, SLC24A1, SLC25A25, SLC25A32, SLC25A33, SLC25A43, SLC26A1, SLC27A1, SLC27A3, SLC29A3, SLC2A1, SLC2A13, SLC2A3, SLC2A6, SLC31A1, SLC34A1, SLC35E1, SLC35E4, SLC36A1, SLC37A1, SLC47A1, SLC4A1, SLC4A11, SLC4A4, SLC6A16, SLC6A6, SLC75A1, SLC7A5, SLC9B2, SLC9D1, SLCO4C1, SLFN11, SLFN13, SLK, SLX4, SMAD7, SMARCA2, SMARCA5, SMC5, SMIM10, SMIM13, SMIM17, SMN2, SMPD3, SMS, SNAI1, SNAP47, SNIP1, SNRNP200, SNRNP27, SNTB1, SNURF, SNX15, SNX18, SNX22, SOCS4, SPAG1, SPATA2, SPATA20, SPATA21, SPATA2L, SPATS2L, SPECC1, SPHK1, SPIN4, SPRED1, SPRING1, SPRTN, SPRY1, SPRY2, SPRYD7, SPTA1, SPTY2D1, SRF, SRGN, SRRM1, SRRT, SRSF2, SRSF3, SRSF5, SRSF7, SSH1, ST3GAL4, ST8SIA1, ST8SIA4, STAG3, STARD4, STARD7, STARD9, STAU1, STIMATE, STK16, STK17A, STK17B, STOM, STS, STX11, STX8, STYK1, SUCO, SUPT7L, SUPV3L1, SURF4, SUSD1, SUSD6, SWAP70, SWSAP1, SYAP1, SYNE1, SYNGR3, SYS1, SYT11, SYTL3, TACC1, TADA2B, TAF11, TAF13, TAF5L, TAP2, TAS2R31, TAX1BP1, TBC1D19, TBC1D3F, TBCD, TBKBP1, TBX19, TBX21, TCERG1L, TCF20, TCF7L2, TCIRG1, TEN1, TENT4B, TENT5C, TERF1, TERF2IP, TFB2M, TFF3, TFRC, TGFBI, TGFBR3, TGFBR3L, THAP2, THAP9, TIGAR, TIGD6, TIGIT, TIMM10B, TIMM23B, TIMP2, TINF2, TIPARP, TK1, TLCD3A, TLE1, TLE3, TLN1, TM2D3, TM6SF1, TMCC2, TMCC3, TMCO4, TMED7, TMEM107, TMEM109, TMEM120B, TMEM167B, TMEM185A, TMEM185B, TMEM244, TMEM62, TMX4, TNF, TNFRSF10B, TNFRSF12A, TNFRSF1B, TNFRSF9, TNFSF9, TNIP3, TNKS2, TOGARAM2, TONSL, TOPORS, TOX, TOX2, TP53BP2, TP53I11, TP53INP2, TP53TG5, TP73, TPH1, TPMT, TPRG1, TRAF4, TRAPPC10, TRAPPC8, TRERF1, TRIM10, TRIM17, TRIM39, TRIM41, TRIM54, TRPS1, TSC22D1, TSC22D2, TSC22D3, TSEN34, TSEN54, TSHZ1, TSLIG3B, TSNARE1, TSPOAP1, TSPYL1, TSPYL2, TSSK4, TTC13, TTC24, TTC38, TTC39B, TTN, TUBA4A, TUBA4B, TUBB2A, TUBB4A, TUBB4B, TUT7, TVP23C, TWF1, TWSG1, TXNDC11, UAP1, UBC, UBE2F, UBE2J1, UBE2S, UBN1, UCK2, UQCRHL, UROS, USF3, USP12, USP2, USP24, USP28, USP35, USP36, USP38, USP44, UTRN, UTY, VAMP2, VANGL1, VASN, VASP, VAV3, VCAM1, VCP, VIPR2, VNN2, VPS18, VPS37B, VRK2, WASHC2A, WBP11, WDR26, WDR37, WDR45, WDR45B, WDR47, WDR74, WHRN, WIPF1, WIPI1, WNK1, WNT1, XCL1, XCL2, YARS1, YBX2, YBX3, YES1, YKT6, YOD1, YPEL1, YPEL5, YTHDF1, YTHDF3, ZBP1, ZBTB1, ZBTB21, ZBTB26, ZBTB32, ZBTB38, ZBTB42, ZBTB49, ZBTB7A, ZC3H12A, ZCCHC2, ZCCHC24, ZDBF2, ZDHHC1, ZDHHC14, ZDHHC18, ZDHHC24, ZDHHC3, ZDHHC7, ZEB2, ZFAND2A, ZFAND5, ZFP30, ZFP36, ZFP36L2, ZFP41, ZFP69, ZFP92, ZFY, ZGRF1, ZMYND10, ZNF184, ZNF185, ZNF26, ZNF267, ZNF273, ZNF318, ZNF331, ZNF335, ZNF362, ZNF394, ZNF410, ZNF544, ZNF570, ZNF571, ZNF574, ZNF618, ZNF620, ZNF628, ZNF646, ZNF655, ZNF665, ZNF669, ZNF687, ZNF74, ZNF746, ZNF778, ZNF787, ZNF791, ZNF805, ZNF821, ZNF827, ZNF831, ZNF853, ZNF92, ZNRD2, ZXDA, ZXDB
Column: pnas.2116427118.sd08.xlsx-Sheet1-Cluster_4

Genes (1301): AARS2, ABCA1, ABCD2, ABCE1, ABLIM1, ABRAXAS1, ACACB, ACBD4, ACER2, ACOT11, ACSL3, ACSL6, ACSM3, ACSS2, ACTL6A, ACTN1, ACVR1C, ADAMTS17, ADAMTS6, ADAMTSL5, ADCK1, ADGRE1, ADIRF, ADORA2A, ADPRM, ADTRP, AEBP1, AFF3, AGAP5, AGBL3, AGER, AGMAT, AHSP, AIF1, AJUBA, AK5, AKAP10, AKAP6, AKTIP, ALCAM, ALDH5A1, ALDH7A1, ALG11, ALKBH2, ALKBH7, ALOX12B, ALPK1, ALS2CL, AMIGO1, AMN, AMN1, AMT, ANGEL1, ANK3, ANKRD18A, ANKRD22, ANKRD26, ANKRD31, ANKRD55, APBA2, APBB1, APEX1, APP, AQP3, ARHGEF11, ARHGEF17, ARHGEF2, ARL11, ARL17A, ARMC1, ARMCX1, ARMCX2, ARMCX4, ARMH1, ARMH4, ARV1, ASAH2B, ASB13, ASF1A, ASNS, ASTN2, ATAT1, ATG9B, ATP10A, ATP6V0A1, ATP8A2, ATP8B1, ATXN7L2, AXIN2, AZIN2, AZU1, B3GNT3, B4GALT4, B4GAT1, BACH2, BAG2, BAG3, BAHCC1, BBS10, BBS2, BBS5, BCDIN3D, BCL11A, BCL11B, BCL2L14, BCL7A, BCL9, BDH1, BEND5, BEX3, BIRC7, BKGD, BMP2K, BNIP3, BNIP3L, BTLA, BZW2, C13orf46, C14orf119, C14orf132, C16orf46, C16orf54, C16orf95, C17orf100, C17orf113, C19orf44, C1GALT1C1, C1orf53, C1orf54, C1orf56, C20orf204, C21orf58, C2CD2, C2orf92, CALCB, CALCRL, CALHM6, CALY, CAMK4, CAMSAP1, CAPS, CARMIL1, CASP10, CASP6, CBFA2T3, CBR1, CBR3, CBX5, CCDC102B, CCDC106, CCDC141, CCDC142, CCDC144A, CCDC152, CCDC66, CCNI2, CCNJ, CCR7, CD101, CD19, CD200R1, CD248, CD27, CD28, CD4, CD40, CD40LG, CD79A, CD9, CDC42BPG, CDC50B, CDCA7L, CDCP1, CDH23, CDK20, CDK5R1, CDKL2, CDKL5, CDON, CEACAM1, CEBPE, CELA1, CELF6, CELSR1, CENPK, CENPL, CENPV, CEP135, CEP170, CEP41, CEP68, CEP72, CES4A, CFAP44, CFAP97D2, CFP, CHAC2, CHAMP1, CHCHD6, CHD7, CHML, CHMP7, CHRM3, CHRNA10, CIP2A, CISH, CLCC1, CLEC11A, CLN5, CMTM8, CNKSR1, CNKSR2, CNN3, CNNM1, CNOT12, CNTLN, COL11A2, COL18A1, COL23A1, COQ6, COQ8A, CPA5, CPM, CRB3, CREG1, CRLF3, CRPPA, CRTC1, CSAD, CSF3R, CSGALNACT1, CSTF2T, CTSG, CTSL, CUZD1, CXCL13, CXCR5, CXorf65, CYB561D1, CYB5D1, CYB5R1, CYP2J2, CYSLTR1, DACT1, DAPP1, DBNDD1, DCAF1, DCAF17, DCBLD2, DCHS1, DDX56, DECR2, DENND2D, DENND5A, DEPDC4, DEPDC7, DGKA, DGKG, DHRS13, DICER1, DIP2B, DIPK2A, DISC1, DIXDC1, DLG2, DMRTC1, DMRTC1B, DNAH6, DNAI4, DNAJB5, DNAJC16, DNASE1L2, DNMT3A, DOLK, DOLPP1, DPP4, DPPA4, DRC11, DRC4, DRP2, DSC1, DSC2, DTD2, DTWD1, DTWD2, EARS2, ECRG4, EDA, EDA2R, EDAR, EEIG1, EFCAB13, EFNA1, EFNA4, EGFL8, EIF1AY, EIF4EBP3, ELAC1, ELANE, ELL3, ELMO3, EMID1, EPB41L2, EPCAM, EPHA1, EPHB6, EPHX2, EPPK1, ERCC6L2, ERLIN1, ERP27, ERVH48-1, ESAM, ESF1, ESR1, ETFRF1, ETS2, EVI5, EVPL, EXD2, EXOSC8, EXPH5, F2RL1, FAAH, FAAH2, FADS1, FAM117B, FAM13A, FAM151B, FAM153A, FAM156A, FAM171A1, FAM180B, FAM227B, FAM234B, FAM241B, FAM50B, FAM53C, FAN1, FANCB, FANCF, FANCM, FASTKD4, FBLN2, FBLN5, FBLN7, FBP1, FBXL13, FBXO24, FCER2, FCGBP, FCGRT, FCRL5, FERRY3, FH, FHIT, FIGNL1, FILIP1, FITM2, FKBP5, FLACC1, FLCN, FLNB, FLT3, FN3K, FNDC11, FNTB, FOXO1, FOXP1, FPGT, FRS3, FSBP, FUCA1, FZD6, GABBR1, GAL3ST4, GALNT7, GARRE1, GART, GATD1, GATM, GCA, GCAT, GCK, GCNT4, GCOM1, GEMIN4, GFM1, GGT7, GIGYF2, GIMAP1, GIMAP4, GIMAP5, GIMAP7, GIMAP8, GIPC3, GJB6, GLB1L, GLIPR1L2, GLS2, GNA11, GNG7, GNG8, GNRH1, GOLPH3L, GORAB, GP5, GPA33, GPAT3, GPC3, GPR146, GPR155, GPR160, GPR18, GPR180, GPR55, GPR82, GPRASP1, GPRASP3, GPRC5B, GPX7, GRAP, GRB10, GSTCD, GSTM1, GSTM2, GSTM3, GSTZ1, GTPBP10, GTPBP3, GVQW3, H4C16, HAAO, HACE1, HAPLN3, HAUS4, HAUS7, HAVCR1, HBD, HDAC7, HEBP1, HEMK2, HGF, HIC2, HILPDA, HK2, HKDC1, HLTF, HOMER2, HOOK1, HOXB2, HPCAL4, HPDL, HPSE, HRH2, HS2ST1, HSBP1L1, HSD11B1L, HSD17B6, HSD17B7, HSD3B7, HSF2, HSF5, HSPA4L, HSPD1, HYKK, ID3, IFNGR2, IFT140, IFT38, IFT81, IFTAP, IGF1R, IGLL5, IGSF10, IGSF8, IL16, IL17RA, IL23A, IL27RA, IL6R, IL6ST, IMMP2L, IMPDH2, INKA1, INPP4B, INSR, INTS5, IPCEF1, IQCH, IQCK, IQSEC3, IRS1, IRX3, IRX5, ITGA10, ITGA2, ITGA3, ITGA6, JAK3, JAM3, JAML, JPT2, JRK, KANK1, KANSL1, KANTR, KBTBD6, KBTBD7, KBTBD8, KCNC4, KCNH2, KCNH3, KCNN4, KCNQ1, KCTD12, KCTD6, KDF1, KDM6B, KLC4, KLF5, KLF7, KLHL25, KLHL26, KLHL29, KLHL3, KLHL32, KLHL34, KLHL36, KLHL6, KRABD2, KRIT1, KRT18, KRT72, KRT73, KRTCAP3, KSR2, LACTB2, LAMC3, LARP6, LASP1NB, LBH, LCLAT1, LCN10, LDHB, LDLRAP1, LEF1, LGALS3BP, LGALSL, LGMN, LGR4, LIAT1, LIG1, LIMS2, LINC02210-CRHR1, LINS1, LIPE, LMF1, LMLN, LMO7, LMTK3, LOC102724971, LRATD2, LRP6, LRRC7, LRRC8B, LRRIQ3, LRRN3, LTA, LTB, LTBP3, LY9, MAD2L1BP, MAGEF1, MAGEH1, MAGI3, MAJIN, MAL, MAML2, MAN1C1, MAP4K2, MAPK8IP1, MARCKSL1, MBOAT2, MBTPS2, MC1R, MCF2L, MCFD2, MCMDC2, MDGA1, MDP1, MED18, MED7, MEST, METTL13, METTL18, METTL21A, METTL2B, METTL4, MEX3B, MFAP3, MID1IP1, MIEF1, MIEF2, MINDY1, MINPP1, MIPOL1, MITD1, MKRN3, MKS1, MLH3, MLLT3, MMP2, MMP28, MOCS3, MORC2, MORN4, MPO, MPP7, MPPED2, MPV17L2, MPZL1, MPZL2, MRC2, MRI1, MRNIP, MRPL35, MRPL45, MRPS18B, MRPS33, MRS2, MSTO1, MT3, MTERF4, MTMR4, MTMR7, MTRFR, MTUS1, MUC6, MX2, MYB, MYC, MYO5C, MYO7B, N4BP3, NAA16, NAB2, NADK2, NAP1L3, NAPEPLD, NAPSA, NARS2, NAV1, NBEA, NBPF10, NBPF15, NBPF9, NCDN, NCF1, NCKIPSD, NDC1, NDRG2, NEK4, NELL2, NEMP2, NET1, NEURL1B, NEXMIF, NFIX, NFS1, NHEJ1, NIF3L1, NIPAL3, NLK, NLRP6, NMNAT3, NOAZFP, NOG, NOL11, NOL9, NOSIP, NPAT, NPIPB3, NPIPB6, NPW, NR2F6, NR3C2, NRCAM, NRG4, NRN1L, NT5C3B, NT5E, NUAK2, NUDCD1, NUDT17, NUP37, NUP43, NUTM1, NUTM2B, NUTM2D, NXF3, NYAP1, OBSCN, OCRL, OLFM2, OMA1, OPA3, OPRL1, OR4D1, OSBPL6, OTUB2, OXNAD1, OXT, PAAF1, PABPC4L, PACSIN2, PADI4, PAGE5, PAK1IP1, PAQR8, PARD3B, PARP11, PARS2, PATJ, PCED1B, PCSK1N, PCSK4, PCSK5, PCSK6, PCYOX1, PCYOX1L, PDE3B, PDE7A, PDE8A, PDE9A, PDF, PDK1, PDP2, PDZD7, PEX14, PEX7, PFKFB4, PFN2, PGBD2, PHAF1, PHF13, PHF23, PHF6, PHGDH, PHKA1, PHYHD1, PIANP, PIGM, PIGN, PIK3CB, PIK3IP1, PIM2, PIP5K1B, PIPOX, PJVK, PKIG, PKN2, PLA2G15, PLAG1, PLCE1, PLD6, PLEKHB1, PLEKHG4, PLEKHH2, PLLP, PLPP1, PLPP6, PLPP7, PLS1, PLSCR2, PNPLA7, PODXL2, POLG2, POLR1B, POLR1C, POLR3B, POLR3G, PPARD, PPARGC1B, PPFIBP1, PPFIBP2, PPP1R13L, PPP1R27, PPP1R3E, PPP1R3G, PPP2R3A, PPT2, PRAG1, PRAME, PRELID3A, PRICKLE1, PRIM1, PRKAR1B, PRKCA, PRPF40B, PRRT1, PRRT2, PRSS57, PRXL2A, PRXL2B, PSAT1, PTCD1, PTCD2, PTER, PTGIR, PTGR2, PTK2, PTP4A3, PTPDC1, PTPN20, PTPRO, PTPRS, PUS1, PUS3, PVR, PXMP4, PXYLP1, PYCR1, PYCR2, PYGB, PYGO2, QNG1, RAB20, RAB25, RAB30, RAB39B, RAB3GAP1, RAB3IP, RAB43, RAB9B, RAD54B, RAI2, RALGAPA2, RALGPS2, RAPGEF6, RARG, RASA4, RASA4B, RASAL1, RASGRF2, RASL11A, RBM11, RBM12B, RBM14, RCAN3, RCCD1, RDH14, RECK, REG4, RENBP, RETN, RETREG1, RFESD, RFLNB, RFX2, RFX3, RGCC, RGL1, RGL4, RGMB, RGS10, RGS13, RGS5, RHBDD1, RIC1, RIC3, RIMOC1, RIN1, RIOK2, RIOX2, RLN1, RMDN2, RMI2, RMP64, RNASEL, RNF144A, RNF144B, RNF157, RNF17, RNF175, RNF227, ROBO1, RPP25, RPP25L, RPP38, RPS26, RPS6KA2, RTL10, RTN4IP1, RUNDC3B, S100B, S100Z, SALL2, SAMD12, SARDH, SATB1, SCAI, SCHIP1, SCMH1, SCML1, SCML2, SCN8A, SCNN1A, SDHAF4, SEH1L, SELENBP1, SELL, SERINC4, SERINC5, SERPINE2, SERPINF1, SERPING1, SERPINH1, SESN3, SETD4, SETD6, SETMAR, SFXN2, SGTB, SH2D3A, SH3BP5L, SH3YL1, SHISAL2A, SIAE, SIN3B, SIRAL2, SIRPG, SIRT1, SIT1, SKIC3, SLC15A3, SLC16A10, SLC18B1, SLC19A1, SLC22A17, SLC22A23, SLC25A27, SLC29A2, SLC2A11, SLC30A6, SLC33A2, SLC35E3, SLC35G1, SLC40A1, SLC46A1, SLC4A5, SLC60A1, SLC7A1, SLC7A4, SLC7A6, SLC8A3, SLC8B1, SLC9A3, SLC9A6, SLC9B1, SMARCA1, SMIM1, SMIM11, SMPD1, SMYD5, SNAPC1, SNPH, SNUPN, SNURF, SNX9, SOAT2, SOCS3, SOCS7, SORCS3, SOWAHD, SOX12, SOX8, SPART, SPATA6, SPDL1, SPDYE2B, SPDYE3, SPEF1, SPEG, SPICE1, SPIN3, SPINK2, SPINT2, SPMIP8, SPRYD4, SPTA1, SPTBN1, SRC, SREBF1, SRGAP3, SRP68, SSBP2, SSTR3, ST3GAL3, ST3GAL6, ST6GAL1, ST6GALNAC3, STAP2, STARD5, STAT5A, STK3, STMN3, STOX1, STPG1, SUCLG2, SULT1A1, SULT1B1, SUN1, SUSD3, SUSD4, SV2B, SVIL, SVOPL, SWT1, SYNGAP1, SYNJ2BP, SYP, SYPL1, TAB1, TACC3, TADA1, TASL, TBC1D3L, TBC1D4, TBC1D8, TBCK, TBL2, TBXA2R, TCEA3, TCEANC, TCEANC2, TCF7, TCP10L, TECPR1, TEF, TERT, TESPA1, TEX10, TEX46, TFAP4, TFEC, TGDS, TGFBR2, TGIF2, TGM5, THAP5, THEM4, THEM6, THNSL1, THOC3, THSD1, TIAM1, TIGD7, TIMM21, TIPE2, TJP3, TLR5, TM7SF2, TMA16, TMC8, TMCO6, TMEM106B, TMEM123, TMEM131L, TMEM168, TMEM177, TMEM184C, TMEM186, TMEM187, TMEM204, TMEM220, TMEM243, TMEM25, TMEM260, TMEM263, TMEM267, TMEM38B, TMEM39B, TMEM41B, TMEM45B, TMEM63A, TMIGD2, TMPRSS5, TMTC4, TNFRSF10C, TNFRSF10D, TNK1, TNNC1, TOM1L2, TOP1MT, TPCN1, TRABD2A, TRAT1, TRDMT1, TREML2, TRIM32, TRIM52, TRIM73, TRIM9, TRIP6, TRIT1, TRMT13, TRMT5, TSEN2, TSHZ2, TSPAN10, TSPAN18, TSPAN4, TSPAN6, TSPAN7, TSPYL5, TTC12, TTC24, TTC27, TTC8, TTC9C, TUBD1, TUBE1, TUBGCP4, TUT1, TWNK, TXK, U2AF1L4, UBASH3A, UBE2E2, UBE2T, UBE3D, UCP3, UMODL1, UMPS, UNC45B, URB2, URGCP, USP20, USP44, UTP20, UTP25, UXS1, VAMP1, VANGL2, VIPR1, VPS37C, VSIG1, VSIG2, VSIG8, VWA8, VWDE, WDR12, WDR19, WDR5B, WDR75, WDR89, WDR91, WFS1, WNT7A, XKRX, YAE1, YPEL2, YPEL4, ZBED5, ZBTB4, ZBTB42, ZBTB6, ZBTB7B, ZBTB9, ZC3H10, ZC3H12B, ZC3H12D, ZC3H6, ZCWPW1, ZDHHC15, ZFP14, ZFP28, ZFP3, ZFP30, ZFP69B, ZFP82, ZFTRAF1, ZFYVE26, ZHX3, ZIK1, ZKSCAN3, ZKSCAN4, ZMAT1, ZMYM1, ZNF135, ZNF136, ZNF14, ZNF141, ZNF154, ZNF157, ZNF17, ZNF174, ZNF181, ZNF185, ZNF19, ZNF2, ZNF200, ZNF212, ZNF223, ZNF229, ZNF232, ZNF234, ZNF235, ZNF239, ZNF248, ZNF253, ZNF274, ZNF285, ZNF286A, ZNF287, ZNF30, ZNF300, ZNF320, ZNF324B, ZNF329, ZNF337, ZNF33B, ZNF343, ZNF345, ZNF347, ZNF382, ZNF391, ZNF397, ZNF398, ZNF416, ZNF420, ZNF440, ZNF441, ZNF442, ZNF443, ZNF444, ZNF449, ZNF461, ZNF471, ZNF483, ZNF486, ZNF500, ZNF506, ZNF512, ZNF512B, ZNF514, ZNF516, ZNF519, ZNF528, ZNF529, ZNF540, ZNF547, ZNF554, ZNF563, ZNF566, ZNF569, ZNF572, ZNF573, ZNF578, ZNF589, ZNF594, ZNF606, ZNF610, ZNF613, ZNF621, ZNF623, ZNF629, ZNF649, ZNF654, ZNF658, ZNF667, ZNF671, ZNF677, ZNF681, ZNF69, ZNF691, ZNF696, ZNF709, ZNF713, ZNF717, ZNF737, ZNF747, ZNF764, ZNF766, ZNF770, ZNF773, ZNF784, ZNF786, ZNF814, ZNF816, ZNF83, ZNF835, ZNF845, ZNF879, ZSCAN16, ZSCAN18, ZSCAN25, ZSCAN32, ZXDA, ZYG11B
Column: pnas.2116427118.sd08.xlsx-Sheet1-Cluster_5

Genes (588): A1BG, ABCD2, ABLIM1, ACTN1, ADD2, ADIRF, ADPRM, AEBP1, AFAP1, AGBL3, AGRN, AHCY, AIF1, AJAP1, AK5, AKAP3, AKAP6, AKR1E2, AMIGO1, AMN, ANKRD31, APBA2, APBB1, ARHGEF4, ARL17B, ARMCX1, ARMCX2, ARMH1, ARRDC3, ARRDC4, ASB13, ASIC1, ATF7IP2, ATP1B2, ATP8A2, BACE2, BACH2, BBOF1, BCL2, BCL9, BEND5, BEX1, BIRC7, C19orf81, C2, C20orf204, C2orf81, C6orf132, C7orf25, CA6, CACHD1, CAMSAP2, CAPN5, CARS1, CCDC141, CCDC163, CCDC30, CCDC81, CCR7, CD248, CD55, CD79A, CD8B, CD9, CDC50B, CDH20, CDH23, CDK18, CDK5R1, CDNF, CELA1, CENPV, CEP41, CEP68, CEP70, CFAP263, CFAP43, CFAP68, CFAP70, CFAP95, CFAP96, CFAP97D2, CHKA, CILP2, CIP2A, CKAP4, CLDN7, CLEC11A, CLIP3, CLMB, CLMP, CLN5, CLN6, CLUL1, CNN3, CNNM1, CNOT12, CNRIP1, COL18A1, COL6A1, COL7A1, COL9A2, CPEB1, CR2, CRYGN, CSAD, CUBN, CXCL16, CYB5D1, CYGB, CYP2J2, CYP2U1, DBN1, DCAF4, DCDC1, DCHS1, DENND6B, DLG4, DLL3, DMC1, DMRTC1, DMRTC1B, DNAAF4, DNAH6, DNAI7, DNMT3A, DOCK3, DPEP3, DPY19L2, DRC11, DRC3, DSC1, DSCAML1, DSE, DSEL, ECRG4, EDAR, EEF1B2, EEF1G, EFCAB13, EFHD1, EGR1, EGR3, EIF2D, EIF3E, ELAPOR2, EME1, EML5, EPHB4, EPHX2, EPM2A, ETFBKMT, EVPL, EYS, FAM120C, FAM153A, FAM174B, FAM216A, FAM227A, FAM229B, FAM86B1, FBL, FBLN2, FBP1, FBXL22, FBXO15, FBXO32, FCGBP, FCRLA, FDXACB1, FGF22, FLNB, FLT1, FLT3LG, FLYWCH1, FOSB, FOXJ1, FOXP1, FSBP, FTCDNL1, FXYD2, GAL3ST4, GAMT, GCK, GJB6, GMPR, GNA11, GNAI1, GNG7, GNG8, GOLT1A, GP5, GPC2, GPRASP1, GRAMD1A, GSTO2, GTF2IRD2, GYPA, H1-3, HBM, HEMGN, HID1, HIVEP1, HLA-DOA, HOOK1, HRH2, HS3ST3A1, HSD17B8, HSPB1, HSPG2, IFNGR2, IFT140, IFT70A, IGFBP6, IGLL5, IGSF11, IL6ST, IMPDH2, INAFM1, INF2, IQSEC3, IRS1, ITGA6, ITPKB, KANK1, KCNIP4, KCNJ12, KCNQ1, KCNQ2, KHDRBS2, KIAA1958, KIF5A, KIF9, KLF5, KLF7, KLF9, KLHDC1, KLHL32, KMO, KRT72, KTI12, LASP1NB, LAYN, LCLAT1, LCN10, LCNL1, LDHC, LDHD, LDLRAP1, LDOC1, LEF1, LEPROTL1, LGALS3BP, LGMN, LIPC, LIPT2, LMLN, LMO7, LRRC7, LRRN1, LRRN3, LSR, LY6G5B, LY86, LYPD3, LYRM4, LZTS3, MACROD1, MACROH2A2, MAGI2, MAML2, MAML3, MAP1B, MATCAP2, MBLAC2, MCF2L, MEST, METTL27, MEX3A, MFGE8, MGAT4A, MID2, MMD, MMEL1, MMP11, MMP28, MPP2, MPZL2, MRC2, MT-ND2, MT-ND3, MT3, MTSS2, MTUS1, MXRA8, MYCBPAP, MYH3, MYL5, N4BP3, NAA16, NAALADL2, NAP1L3, NAPSA, NBL1, NBPF1, NDFIP1, NELL2, NEURL2, NLGN2, NLRP6, NMNAT3, NOG, NOP53, NOSIP, NPAS1, NPAS2, NPIPB12, NPIPB2, NPM1, NR1D1, NR3C2, NRCAM, NRG2, NRTN, NT5E, NUBPL, NUCB2, NUPR2, OPN3, OSBPL10, OXNAD1, OXT, PABPC1, PABPC4, PADI4, PALS1, PASK, PCSK1N, PCSK5, PDE3B, PDE6B, PDK1, PECAM1, PER1, PFAS, PFKFB2, PGAP2, PGGHG, PGLYRP2, PHGDH, PHOSPHO2, PHYHD1, PIK3IP1, PIPOX, PKIA, PKIG, PLAG1, PLEKHA4, PLEKHB1, PLEKHG4, PLK2, PLSCR2, PLXNB2, PMEPA1, PMFBP1, PNMA3, PNMA8B, PPARGC1B, PPFIBP2, PPM1N, PPP2R3B, PRCD, PRDM5, PRKAR1B, PRKN, PRRT1, PRXL2A, PSD, PTK7, PTPRK, PYCR1, RAB13, RAB30, RAB3GAP1, RAD9B, RAI2, RASEF, RASIP1, RBM11, RCAN3, RCC1, RCN3, REEP6, REG4, RETN, RETREG1, RFX2, RGMB, RGS10, RHPN1, RIBC2, RIC3, RIN1, RNF144A, RNF157, RNF212, ROBO1, ROBO3, RPL10A, RPL21, RPL22, RPL32, RPL36A, RPL4, RPL9, RPS12, RPS13, RPS14, RPS18, RPS2, RPS21, RPS3A, RPS4Y1, RPS5, RPS6, RPS6KL1, RSL1D1, RUBCNL, RUNX2, S100A9, SALL2, SAMD10, SATB1, SAXO1, SCML1, SCNN1A, SCNN1D, SDK2, SEC14L2, SERHL2, SERINC5, SERPINE2, SERPINF1, SEZ6, SFRP5, SFTA2, SH3BGRL2, SH3D19, SH3YL1, SLC15A3, SLC16A10, SLC16A11, SLC22A17, SLC24A5, SLC25A34, SLC27A1, SLC27A5, SLC4A1, SLC5A10, SLC7A3, SLC7A8, SMARCD3, SMN2, SMYD5, SNN, SNPH, SNTG2, SNX9, SOBP, SORCS3, SOX12, SOX6, SPA17, SPACA6, SPAG8, SPATC1L, SPEG, SPESP1, SPINK2, SPINT2, SPMIP6, SPNS3, SREBF1, SRRM5, ST13, STAC2, STK33, SULT1B1, SUN3, SUPT3H, SVOPL, SYDE2, SYN1, SYNGAP1, SYT5, TAF4B, TAF8, TATDN1, TBXA2R, TCEA3, TCF7, TCL1A, TCP11L2, TCTN1, TET3, TEX9, TGFBR2, THEMIS, TIGD1, TLE6, TMEM220, TMEM25, TMEM86A, TMEM91, TMEM97, TMIGD2, TNFRSF10D, TNFSF13, TNFSF8, TNK1, TNNC1, TOB1, TOGARAM1, TONSL, TOP1MT, TPH1, TPST1, TRABD2A, TRIM73, TSGA10, TSPAN32, TSPAN4, TSPAN6, TSPAN7, TSPO2, TSPYL4, TSSK3, TTC24, TTC28, TTC34, TTN, TXNRD3, U2AF1L4, UACA, UAP1L1, UBE2E2, USP2, USP44, USP53, USP9Y, VIPR1, VPREB3, WASF1, WDR97, XKRX, XRRA1, YBX3, YPEL2, ZBED3, ZBTB12, ZBTB46, ZCCHC12, ZFP2, ZGLP1, ZMYND12, ZNF132, ZNF320, ZNF358, ZNF391, ZNF467, ZNF492, ZNF496, ZNF497, ZNF502, ZNF516, ZNF563, ZNF584, ZNF587B, ZNF596, ZNF609, ZNF627, ZNF662, ZNF681, ZNF69, ZNF844, ZP3, ZSCAN23, ZSWIM5
Column: pnas.2116427118.sd08.xlsx-Sheet1-Cluster_6

Paper: PMC8673586 (part 2 of 6)
